Paper: PMC7520689
Source: Rummagene, which extracts columns of genes from supplementary tables. Genes are given as human symbols even where the study used another organism, and not in the table's order.

Column: BMRI2020-4567049.nxml--Factors
Caption: instrument (Roche Diagnostics Ltd., Shanghai, China). The target gene primer sequences are shown in **Table 1**  Primers employed for qRT-PCRRUNX2ALPCOL-1OCNBSPOPNGAPDH
Genes (5): IBSP GAPDH BGLAP SPP1 RUNX2
